Paper: PMC8626910
Source: Rummagene, which extracts columns of genes from supplementary tables. Genes are given as human symbols even where the study used another organism, and not in the table's order.

Column: 13024_2021_Article_499.nxml--Protein
Caption: To optimise the analysis, only PMC with expected present or future TDP-4**3**  Proteins selected when comparing age and pathology filtered PMC to NCGRN*TARDBPKNG1HBEGFMBPCLSTN1
Genes (5): TARDBP, MBP, CLSTN1, KNG1, HBEGF

Column: 13024_2021_499_MOESM1_ESM.csv--Protein
Caption: into polypropylene tubes. Immediately after collection, the fluid was centrifuged at 963 xg for **1**  Additional file 1
Genes (108): SERPING1, CD8B, SNCB, LRRC4B, C3, MBP, CACNA2D1, SPP1, WDHD1, VSTM2B, MOG, APOA1, SST, CX3CL1, C7, PRNP, CD163, KIAA1549L, ITIH1, TPP1, CTSS, GRN, IL1B, C5, PTPRN2, IL3, PAM, TARDBP, TMEM132D, NPTX1, PSAP, TNR, ERMN, P2RY12, OLFML1, RNASE1, AZGP1, VCAM1, PRRT3, SF3B1, AFM, HBEGF, CTSH, ARPP21, TMEM119, OMG, CST7, GAS6, BASP1, GAP43, CLSTN1, SORT1, KNG1, NDRG4, CHL1, CD14, AMPH, SERPINA3, CHIT1, GDA, PIK3IP1, VGF, ICOSLG, NUP43, QDPR, SNAP25, TRAPPC10, CHID1, PCMT1, NUP93, TFEB, CHGB, CDH8, BCAN, AXL, TPPP, PFN1, VWC2L, C3AR1, CD200, C9, CHGA, CCL22, CCK, SQSTM1, MYOC, IGFBP6, IPO7, IGFBP2, NUP155, UBL3, AQP4, MAT2A, NCAN, LRG1, C8G, RPH3A, PDYN, YWHAE, NPTX2, APLP1, IMPA1, SEC63, NRCAM, NUDC, FGA, NPTXR, NEFM
